Paper: PMC11660018
Gene lists read by software from the paper's tables and supplementary files (Rummagene). Names were converted to human gene symbols, whatever the organism studied; row order is not kept.

Column: AJO-64-467-s001.xlsx-Genomic_diagnoses-Gene
Genes (11): RAPSN DNAL1 PTPN11 SPAST FGFR3 SOX9 EXOSC3 WDR26 NSD1 DHCR7 PIEZO1
